Gene lists read by software from the paper's tables and supplementary files (Rummagene). Names were converted to human gene symbols, whatever the organism studied; row order is not kept.

Genes (11): ACTB CAPRIN1 HIF1A HK2 METTL3 MYC NUP133 NUP155 NUP160 SLC2A1 WTAP
Column: 12967_2023_Article_4001.nxml--Target
Caption: kit (TaKara-Bio, Kusatsu, Japan). Real-time quantitative PCR was conducted with different primer sequences (Table **1**)  Primer sequences for real time RT-PCRACTBCAPRIN1SLC2A1HK2HIF1AMYCNUP160NUP133NUP155METTL3WTAP

Paper: PMC9976378
